Paper: PMC10855929
Source: Rummagene, which extracts columns of genes from supplementary tables. Genes are given as human symbols even where the study used another organism, and not in the table's order.

Column: ijms-25-01436.nxml-Table_2-Candidate_Gene_Name
Genes (18): COL4A3, COL4A4, COL4A5, COQ8B, CUBN, EMP2, FN1, INF2, LAMB2, LMNA, NPHS1, NPHS2, PAX2, PLCE1, PODXL, TRPC6, TTC21B, WT1
